Paper: PMC5807902
Source: Rummagene, which extracts columns of genes from supplementary tables. Genes are given as human symbols even where the study used another organism, and not in the table's order.

Column: DataSheet1.DOCX-3-Gene
Caption: For adherent induction, cells were cultured in MEF-conditioned iPSC medium (CM) (see Supplemental Table **1**)  Click here for additional data file
Genes (8): EMX2, SHH, ASCL1, EGR2, GSX2, DACH1, MAP2, FOXG1
